Source: Rummagene, which extracts columns of genes from supplementary tables. Genes are given as human symbols even where the study used another organism, and not in the table's order.

Genes (262): DSN1, EMP3, NUAK2, LOXL2, IMPA2, GSTM3, SGK1, EFR3A, UNG, SIMC1, MIMS1, CTSC, IFT25, TGIF1, TMEM158, BRI3BP, RHBDF2, PPIL4, COL15A1, PTS, EXOSC4, SRGN, NFATC3, INPP5F, MYH15, TBL2, ANKRD2, PPP2R1B, GMNN, ALPP, TUBB6, TYMS, MCM3, NCF2, CCNE1, OLR1, NDRG4, HSPA1B, APBB2, INA, RMI1, CENPQ, BMP4, SERPINE1, VAPA, S100A4, NAA50, RECQL4, ARRB2, RALBP1, AFG3L2, FCHO1, ORC6, FAM111B, ITGAE, RASSF1, ID3, SBDS, POLE3, SERPINB7, MMD, WLS, MRFAP1L2, MRPL41, GSTM1, MAP3K21, SLBP, BAZ1B, TLCD3A, MCM10, THOC1, FBXO2, TWSG1, MAP2K1, MTRF1, STX2, USB1, SMIM13, CLDN4, SLC25A4, NAE1, CTPS1, GNAI1, MTCL1, UCHL1, NDC80, PSMG2, ZNF331, LACTB2, RGS7, SLC39A4, ZNF114, LY6D, ALOX15, CENPX, SLC1A3, HIBCH, FHOD1, SLFN12, C2orf76, POLE2, SMTN, PROCR, GINS1, CISD1, TMSB4X, SLC26A2, GADD45A, WFDC2, TGFA, PAICS, PCSK9, ZNF548, BIRC3, LCP1, MTERF3, CLEC2B, CCN1, CALB2, NANP, CDC6, EIF5A2, NETO2, MYL12B, ARHGDIB, ADA, CHMP1B, CYB5B, ZNF528, ENOSF1, CCN2, SKA1, IGFBP6, SLC16A1, E2F1, BBLN, TVP23B, GDPD3, SLC2A3, DIO2, POM121, SAMHD1, S100A2, ALDH1B1, SH3BGRL2, SMCHD1, PPP1R16A, SLC35G2, RFC2, NAPG, EMP1, RIPOR1, MGP, CEP85, DUSP1, GNG11, BIN1, GSTM4, ACD, MCM6, TAF13, PTPRR, RP2, IFITM2, CETN3, HMGN4, SLITRK6, TNFSF9, RRM2, MLKL, EPB41L2, ERP27, SCD5, CEP15, THEM6, SNX10, ZNF320, NSUN5, UHRF1, SPG21, VSIG10L, SFN, LPIN2, ZNF83, IL11, MANSC4, AP1M2, MMP15, E2F8, ATP1B3, CGAS, FSTL1, OCLN, ARTN, YES1, TIPIN, C1QBP, CYC1, KATNBL1, CMTR2, IGSF8, SPAG4, OLFML3, FGFBP1, TIMP3, CDKN2D, DSCC1, NDUFV2, RNASEK, BCAT1, PCOLCE2, CENPK, MCM2, DDX59, CLSPN, ANXA5, EFHD1, NAV3, PLAUR, GLRX2, CYP26A1, ZNF761, COL4A6, RAB12, GJA5, SEH1L, SLC25A10, HES1, PSAT1, USP14, METTL4, ANKRD22, MYL12A, CEP78, CACNG6, MITF, CLIC3, ZNF717, GRAMD2B, HSPA1A, WDR76, PAPSS2, AADAC, EIF4H, ABHD3, PNP, EYA4, KRT23, FADS2, TGFB2, MACIR, UPP1, CHRAC1, PRELID3A, GRPEL2, TCF19, AMN1, COA6, MAP2K6, RIGI, CHRNB1, CDCA7
Column: Supplementary_Data2.xlsx-Sheet1-Table_SI_Downregulated_genes_in_PSAT1-silenced_PC9_cells_are_listed_with_their_log2_fold-change_P-_and_q-values_adjusted_p

Genes (262): SLBP, SNX10, CTPS1, TMSB4X, TMEM158, GNAI1, PSMG2, GADD45A, RMI1, COA6, MRPL41, STX2, ZNF761, PSAT1, COL15A1, NAA50, MYL12B, UCHL1, RIPOR1, HIBCH, EYA4, IGFBP6, EMP3, CHRNB1, IFITM2, SPG21, SMCHD1, ZNF83, TIMP3, CGAS, SLFN12, MYH15, SAMHD1, UHRF1, SLC2A3, BCAT1, TWSG1, EPB41L2, PDK3, CDKN2D, PTS, MCM3, PCOLCE2, NDC80, MACIR, E2F8, CLDN4, SERPINE1, TIPIN, PRELID3A, CHMP1B, IL11, MGP, MAP2K6, MAP2K1, GMNN, NAPG, GSTM1, CTSC, CCN2, TGFA, SCD5, MYL12A, CISD1, ARTN, EIF4H, BAZ1B, GJA5, NDUFV2, VAPA, SRGN, GSTM4, NAE1, POLE3, ARRB2, CEP85, MAP3K21, S100A2, PLAUR, ZNF717, RHBDF2, IMPA2, MMD, CALB2, CEP78, TBL2, HSPA1A, CDCA7, SLC16A1, LPIN2, OLFML3, PPP2R1B, BIN1, TCF19, SGK1, TGFB2, PTPRR, VSIG10L, AADAC, GLRX2, PAPSS2, TUBB6, SLC1A3, COL4A6, TVP23B, HMGN4, BBLN, ARHGDIB, GSTM3, ANXA5, KRT23, HSPA1B, UPP1, SLC39A4, SFN, CCN1, SEH1L, TAF13, ZNF114, SMIM13, E2F1, USB1, SBDS, NANP, ERP27, SLC26A2, CYB5B, FHOD1, RP2, MIMS1, AMN1, TLCD3A, MCM2, SPAG4, ANKRD2, FGFBP1, MTRF1, TYMS, THEM6, C1QBP, LCP1, RRM2, RAB12, SMTN, NETO2, ZNF331, OLR1, FADS2, LACTB2, CCNE1, PPIL4, USP14, MANSC4, LOXL2, NAV3, ACD, KATNBL1, SLC35G2, CMTR2, RIGI, WFDC2, NCF2, CACNG6, DSN1, BMP4, SLITRK6, RGS7, PAICS, ALDH1B1, ZNF548, WLS, RALBP1, CEP15, DUSP1, RECQL4, GDPD3, PROCR, CETN3, MTCL1, MITF, FBXO2, CHRAC1, ZNF528, ENOSF1, EMP1, GINS1, PCSK9, SIMC1, FSTL1, NSUN5, BIRC3, CLSPN, EFHD1, CLIC3, CENPQ, PPP1R16A, ANKRD22, SLC25A4, ABHD3, IFT25, MTERF3, APBB2, DDX59, UNG, ALOX15, YES1, MLKL, GRPEL2, DSCC1, GRAMD2B, S100A4, RFC2, FCHO1, SH3BGRL2, EIF5A2, CENPK, AP1M2, CYP26A1, ITGAE, CLEC2B, NUAK2, MCM10, CYC1, IQCJ-SCHIP1, ORC6, IGSF8, TNFSF9, SLC25A10, ID3, C2orf76, MCM6, THOC1, SERPINB7, ALPP, FAM111B, HES1, RNASEK, EFR3A, EXOSC4, NDRG4, GNG11, TGIF1, AFG3L2, INPP5F, PNP, POM121, ZNF320, WDR76, LY6D, POLE2, ADA, CDC6, SKA1, ATP1B3, DIO2, OCLN, BRI3BP, RASSF1, INA, NFATC3, METTL4, MMP15
Column: Supplementary_Data2.xlsx-Sheet1-Unnamed_1

Genes (195): GBF1, ATP2B4, SOWAHC, SCEL, PEX6, GPR78, CHST12, TNFRSF11A, DGAT2, EPS8, ADGRE2, DCP1B, TEF, B4GALT1, ABCA1, SLC39A11, CAPN8, TMEM179B, SACK1A, MEGF9, CHI3L2, CAPN13, CREBRF, WDR74, IGFBP2, LSM5, SMAD3, LATS2, GLCCI1, HDAC9, ICE1, PER2, TPCN2, CCL20, ARID5B, MANSC1, H2AC6, GBP2, HBEGF, AHCYL2, KIDINS220, CACNG4, CALCOCO1, DEPP1, AKR1B15, STX5, TCN1, TXNIP, STC1, LIPK, SH3BGRL, RCE1, EGFR, PDGFA, CD22, GPRC5A, H2BC5, STARD3NL, CTSV, VTCN1, ATPAF1, DEPTOR, EIF4EBP2, DSC2, ANO1, WDR70, JAG1, ZG16B, SLC28A3, RIN2, HHIPL2, FTH1, ALDH3B2, BLACAT1, MTMR1, COXFA4, KRT6B, AREG, CDK13, OPN3, FSIP1, SLC29A3, THNSL2, RAC1, CXCL1, RPL29, SGPP2, EEPD1, EFNB2, TUBGCP3, S100A9, HLA-DQB1, FYB1, PI3, SLC4A11, ITGB8, TSPAN13, FAM229B, C3, FGD4, TM4SF1, TOMM7, CFB, AGR2, IFI27L2, GPX2, TNS3, PURB, TTLL4, TCF7L1, NUDCD3, ANKRD46, HOXC11, PCDH1, BTG2, FILIP1L, FOXN3, SLC43A2, FBXL3, DEFB1, ALOX5, FBXO32, AOC1, CCNL2, RNF2, IFTAP, YAE1, MAP3K1, SNX13, CYP4V2, GPRC5B, KDM2A, MAN1A1, H1-0, TJP2, TMPRSS4, KLK6, RAMP1, FSTL4, QPCT, PLA2G7, AHR, ZNF496, TRIB1, DENND11, EPG5, APP, MRPL54, CREBL2, CSF1R, RASSF8, PIK3IP1, HS6ST2, PRSS23, GJB2, BMF, KIAA1217, CD82, DDX56, KPNA7, CFD, SOS2, CTSF, GABBR2, CLDN1, RETREG1, H2AZ2, SNX18, PMEPA1, CLK1, LFNG, ARHGAP23, DPH6, SDC4, ARL4A, BPIFB1, SRGAP1, EBF4, BZW2, SPOCK1, LYPD3, LCN2, RBP1, TLR1, GLUL, TNFAIP2, INTS15, ATP9A, ROR1, TNC, LRP12, MYLIP, SPTBN1, FOLR1, SYNPO
Column: Supplementary_Data3.xlsx-STableII_Up-regulated-Table_SII_Upregulated_genes_in_PSAT1-silenced_PC9_cells_are_listed_with_their_log2_fold-change_P-_and_q-values_adjusted_p; Supplementary_Data3.xlsx-STableII_Up-regulated-Unnamed_1

Genes (25): PAICS, FILIP1L, NETO2, ANKRD22, PSAT1, CFD, SCEL, EFNB2, S100A9, GPRC5A, SFN, MCM2, ALOX5, SLC39A4, HBEGF, BTG2, TYMS, UHRF1, MMP15, CDCA7, NSUN5, TJP2, SPTBN1, SPAG4, JAG1
Column: Supplementary_Data7.xlsx-Sheet2-Table_SVI_Common_PSAT1-associated_genes_in_EGFR-mutant_NSCLC_are_listed_with_fold-change_Tumor_Normal_P-_and_FDR_value_in_the_indicated_dataset

Genes (81): MTCL1, CALB2, TGFA, IL11, TTLL4, KDM2A, ACD, CFD, S100A4, CCNE1, CFB, TIMP3, STC1, S100A9, MITF, SMTN, RRM2, ALDH3B2, OPN3, SNX13, GADD45A, NAV3, RASSF1, MAN1A1, CETN3, DSCC1, TSPAN13, GPX2, MCM3, SLC1A3, SERPINB7, GSTM1, KRT23, CDC6, DEPTOR, SOS2, TYMS, TCF7L1, SFN, SLC16A1, CTPS1, RETREG1, THNSL2, FBXO2, CCN2, S100A2, TIPIN, TMEM158, WLS, E2F8, SLC35G2, GABBR2, CCN1, TNFRSF11A, HHIPL2, BTG2, EMP1, PSAT1, MCM10, GSTM4, MGP, TXNIP, GNG11, ARID5B, AGR2, DEPP1, TUBB6, UPP1, GDPD3, ATP2B4, GINS1, ARHGDIB, E2F1, MEGF9, IGFBP6, EMP3, GLUL, TLR1, WFDC2, ANKRD2, VTCN1
Column: Supplementary_Data10.xlsx-STableVIII_PC9-BrM3_Reg_Gene-Unnamed_1

Paper: PMC11542166
